Paper: PMC4263767
Source: Rummagene, which extracts columns of genes from supplementary tables. Genes are given as human symbols even where the study used another organism, and not in the table's order.

Column: ppat.1004556.s012.docx-0-Cytokine_pg_mLa; ppat.1004556.s011.docx-0-Cytokine_pg_mLa
Caption: IL-28B, we observed a significant increase in H1N1-stimulated Th1-cytokine expression (IFN-γ, IL6; Fig. 2A, **S6 Table**)  The effects of IL-28B treatment on production of cytokines by transplant recipient PBMCs in response to in vitro overnight influenza H1N1 stimulation. (DOCX)  Click here for additional data file
Genes (9): CCL2, CCL7, CXCL10, IL13, IL2, IL4, IL5, IL6, IL9
